Paper: PMC12331804
Source: Rummagene, which extracts columns of genes from supplementary tables. Genes are given as human symbols even where the study used another organism, and not in the table's order.

Column: 10549_2025_7759_MOESM1_ESM.xlsx-stable6-Unnamed_5
Genes (1542): CLDN8, DOCK8, CNTNAP3, LRRIQ3, UTP3, NUTM2B, CSNK1D, FBXL17, ABHD6, XKR4, MGAM2, ELANE, KLHL29, ABT1, ARHGAP25, SMG6, NELL2, SNCAIP, ANK2, MGAM, PSME2, PIWIL4, DLX2, FAM13B, CASP7, ZNF714, ZNF521, SIGLEC9, SH3PXD2A, ITPRIPL1, ADAM15, LRP4, DNM3, SH3TC2, LRP1B, KLB, DNM1L, SAFB2, ESR2, ENAM, TCF20, RAD18, GRIPAP1, ADAMTS1, LAMA2, RUNX2, HSD3B2, TXNDC2, ERN2, NEK1, NBR1, LHB, NOL10, EMILIN1, TSC22D2, MN1, ZFTA, FAH, PLEKHH3, DYRK1B, PCDHA13, SCN4B, OR7C1, PDGFRL, TRPA1, DRICH1, CLPP, MYSM1, TATDN2, UBQLN2, APBB3, OR4D2, KRTAP4-7, ENO2, GREB1L, LTBP3, UROS, ZCCHC8, INO80E, SLC35F1, KLHL33, ADORA2A, ZNF565, SLC22A16, CTNNBL1, PPP1R2, ITIH3, ANKRD13C, CCDC68, UBXN7, DCP1B, RTL1, HMCN1, HEG1, CKAP5, CALHM6, SHBG, PLEC, RLIM, TOMM40L, CEP295NL, SLC35E3, LGALS12, RGS3, FREM2, TEX13C, MYO5C, STAT5A, CLPB, DCLK2, ACTR10, PHEX, PCDHB11, ZFP92, FBXL13, KASH5, TRAPPC11, NOS3, SLC9A2, EEF2K, PCDHB15, GOLM1, TG, LAMA3, CORIN, GLIS1, PJA1, NPIPB5, ZFHX3, GRIK5, KMT2E, SCAF4, JCAD, DNAAF4, DGKZ, TRPM2, COL4A1, CCDC150, OR51B2, MESP1, ANLN, PCDH12, RIBC1, EPHB3, ZNF764, SLC10A2, C20orf141, TRIM64B, SLC7A6, KHNYN, TNRC6C, ZSWIM9, CCER2, FAM50B, UBAP1L, ELMO2, NIPBL, LIMS1, RGS9BP, LRP1, PAXIP1, ACACA, PCDHB7, HUWE1, FBXO38, LZTS2, CHST8, ARHGEF40, VEZF1, ATF1, USP42, KBTBD13, RNASEL, XYLT1, CPLX1, EOLA1, XIRP1, MAN1A2, BUD13, LILRB2, RRP12, FAM193B, CAMSAP1, MERTK, CIMAP3, KMT2D, DAB2IP, CHST6, TMEM82, MYOZ3, NDUFS2, PFAS, SH3PXD2B, MYO15A, SPG11, TRIM67, HVCN1, PEX2, IRF9, STX4, SYTL3, GABRR2, ZC3HC1, TRADD, FOXK1, CPNE2, MATN4, SANBR, PRG4, PIK3C3, C14orf93, INAVA, SEC61A2, MAX, RPGRIP1, ANKRD30B, STAC2, TCF7L2, DSE, AHNAK2, NFIC, PIDD1, BORA, NLRP7, ASTN1, SLC68A1, NEB, STRC, ZNF804B, NCOR2, XRRA1, MYH7, SOX4, CELF4, NCK1, EXTL3, LGALS9B, NPIPA1, TAB3, ANTXR1, SACK1H, SCHIP1, HRNR, TMT1A, SUPT20HL1, ETNK2, BRICD5, ZNF630, NBPF14, ZSCAN20, RASGRP4, MSL3, ECPAS, KCNA5, FLG, GRIN1, CCN5, CHD4, TDRD7, MADCAM1, CEL, PKM, CPNE8, TANC2, PSD3, ULK4, SLC34A3, NPEPL1, ABL1, SLTM, SPTA1, EIF2D, MMP16, KRT1, NUP93, PCDHGA5, PXDNL, TTLL11, SGO1, GRIA3, BTBD17, CYP4V2, MTMR8, BSCL2, SRRM2, EZH2, PADI6, ASB16, KRT6C, HECTD4, MYO7B, LLGL2, REPIN1, SF3A3, ZNF695, IQCE, USH1G, NBPF10, SETDB1, PLAC1, SLC6A12, CTCFL, CATSPER1, NECTIN4, SELE, ITGA9, SAP30BP, TRAT1, OR10A5, NPTX2, MKI67, PRRC2C, ACTN2, RAPGEFL1, AQR, IGFL2, ZNF677, MYH2, NPIPB11, MYO10, GRM4, NCOA6, CHRNA2, ABCC11, TDRD9, DLX6, LILRB1, SLC24A1, TMEM129, KCNJ5, QRICH1, CDH22, SCP2, NUBP2, MC5R, ZNF528, SLC5A11, STAG3, MYH4, IGF1R, ASPM, LIN7C, FAU, SBSN, MAPK15, ADGRB1, CCDC112, ZFTRAF1, OR10A6, STK31, CPEB2, SOX18, SHROOM1, TMCC3, NEFL, TRIM41, ANKLE1, MARS2, PARD6B, ZNF460, FCAR, BEND4, VWA5B1, RIC3, PLXNA3, TAF5, DIDO1, COL6A2, ANK1, WWC1, TBK1, CLEC9A, ALK, SUPT6H, RASL10A, KCNA6, SETD1A, EXT2, RUNX1, AICDA, ATXN3, MEN1, PDE4D, ATP2A2, APC2, NDUFS7, SLC11A2, IDNK, SLC7A9, DNAH2, WDR59, DST, ZBTB47, SPOCD1, MPP4, BMP3, ZCCHC14, VPS13A, PCDHA6, SCN10A, PIK3C2B, NUP155, KIF17, ABCA7, ATR, IFFO2, ARID3B, NTF3, ZFP91, NACAD, TOR1AIP1, CELF3, TTC21B, TRIP11, ART5, MGAT5, IGFN1, STC2, PRAMEF1, ZNF362, TSPAN4, CST9L, CACNA1F, SP8, FGF18, HOXB3, STX5, PWWP2A, SNTG2, PIK3R2, ZNF534, NADK, HRC, STAP2, SMTN, LRFN2, SRSF2, RBM15, AJAP1, ITGB6, NPR1, GOT1L1, RTN1, TFRC, IQCN, GUCY2F, IRS2, SIX4, PCDH9, MATK, MED24, USP51, TRPV2, CXXC4, TMPRSS11F, TAF6, MUC2, TPP1, KIF1A, TSPAN15, NEMP1, USP32, H2AP, DNAH11, ACSBG1, BCAS3, DMD, ANAPC1, TRMT2A, FGF3, TBL3, TENM4, STUM, SCN3A, EPRS1, CLCNKB, SKOR1, MAML3, MYO3A, CNTN6, UBN1, FGFRL1, PCDH10, RGPD1, DYRK3, SOS1, ZNF396, NEDD9, GDF9, POM121, KIF3B, RNF6, S1PR5, RTEL1, SENP7, SPHK2, ZNF729, NBEA, SRRT, PRKCSH, EIF4EBP3, KIR3DL1, DOCK11, GOLGA8G, PIK3CA, LRTM3, OBSCN, PDZD2, SLC25A16, PRMT2IP, COL4A6, ARMCX2, PEX1, OR2T33, NUP42, COA6, POGK, AP2A1, MAGEB18, SOCS7, TAX1BP1, RHBDL3, RUVBL2, DOK1, PHLDB2, MUC20, NCF2, SH3D19, GSPT1, PORCN, MTCH2, ZNF385A, KCNH5, CDK12, TTBK1, FAM47C, ATP10D, PIEZO1, SF3B1, RADX, PPM1G, HNF4G, TNFRSF14, PCDHGA12, ACAN, VWA8, GLUD2, DYNLL1, DPYSL3, EIF3M, TNNI2, PCIF1, MGA, MYO16, SLC35G4, AGAP3, SLC60A2, PRR11, CRELD2, EPB41L3, KCNJ18, AGAP2, PCLO, TPI1, AHNAK, MDGA2, B4GALT5, TBC1D22A, PLA2G4A, DNAH17, OSBPL3, SLC4A2, TNFSF13B, SH2D4A, HECTD3, DTX1, SYNPO2, BAZ1A, COL7A1, ATXN2L, THBS1, CHRM3, SMAD7, PDPR, ABI3BP, BCAS1, ZIC2, GBF1, DDX53, DRC1, USF1, ZSCAN25, FERMT1, IGSF9, ONECUT2, CAP2, RTN4RL2, GAL3ST3, HAO2, ABCC1, ZNF676, SLC36A2, FAM135A, CACNA1I, ZNF287, TRIM45, CAD, ARGLU1, PCK2, FAM227B, WASHC3, TGS1, CETN2, DLG3, UBE4B, NEK6, CIZ1, MGAT4B, ZNF613, AKAP6, SSRP1, FHIP2B, OR2T11, ARHGEF26, SLC7A13, DCHS2, PKP2, SLC26A9, TBC1D9B, LRRC40, FER1L6, SRRM5, KANK1, DGUOK, GLYATL3, ZDHHC18, MPRIP, ROS1, ADCY8, AGO1, PDGFRA, FASN, RPL26, KRTAP5-8, EML5, CDC42EP3, RBBP8, PAPPA2, KCNK17, WNT9B, DPPA5, ABCC12, UBR3, PPP1R12B, CHGA, HELZ, AR, RSU1, SETD2, CYB5R4, H3C11, CHST13, FGD5, IRS4, EMC10, FCGBP, ANXA10, CTCF, TSPAN13, PTPN23, ADAMTS2, VPS72, HEATR1, MYH7B, IL2RG, RNASEH2C, IFNE, TERF1, SIX2, FREM1, SOD3, DIAPH1, TECTA, PRLHR, RARA, HNRNPA0, CSH1, GAS6, PLEKHM1, DCAKD, BCORL1, CPNE7, MED15, ABCA1, LRRC23, SLC49A3, CD101, GPRASP1, FGF14, TECPR1, NBPF3, ITGB8, MTX3, SUPT16H, CEP170, USP6NL, DSPP, NAE1, HHIPL2, TBL1X, FOXA2, HOOK1, ARMCX4, POGZ, ERICH3, CSTF3, RCC1L, SLC26A2, TMEM132B, LY6K, BST1, NALF2, INF2, RP1L1, SBF2, ELL3, MAMLD1, CRAMP1, FKBP11, NLRC3, DMXL1, CIC, GPER1, HS3ST4, MTMR6, OBSL1, CSK, LATS2, OTOG, TOP2B, TESPA1, CCM2L, DLC1, FBXO42, TPCN1, AXIN1, ARHGAP26, IFIH1, SKIDA1, PHTF2, MASP2, CDK9, USP13, EXOC6B, TAF4, SMARCA4, RAI1, NACC1, CHRD, PLEKHG1, GNRHR, PCDHB4, EIF3H, TMEM132D, ZSWIM8, TMEM38A, FOXC1, SLX4, COL4A4, PCDHGA1, CAMSAP3, RHBDL1, ULBP2, ADRA1B, XRCC5, INTS5, ZKSCAN1, CXCL5, SNX7, NLRP12, PREX1, ACOX1, GLYCTK, AIFM2, CFAP46, MLLT1, ZNF536, ITM2A, TDRD5, CES2, NRAP, MCM3AP, OLFML2A, SIRPD, CEP290, RHOBTB2, MYH9, GUCY2C, SOWAHC, CHRM5, WDFY3, TNNT3, SFTPC, RFWD3, ESX1, FCGRT, ZNF425, ADH1A, PRRT2, WNT6, APOH, LRRC71, RTF1, FER1L5, RNF180, CLCN3, SPRED1, PTPRF, OTOF, ARIH1, ABCB7, ZNF516, DLX5, ADAMTS20, DLEC1, CDHR1, KCND1, SIK3, HS6ST3, FAM111A, JAG1, CDK11B, GPR179, GPR142, RASSF7, FRG1, KNL1, PRDM9, SRSF12, SLFN11, CHD2, MAP3K21, PREX2, PSMC4, ODAD1, PACC1, HS3ST6, RAD54L2, SLIT3, TMCC1, GSPT2, ABCA13, PIGA, GATA3, KRT75, MYH14, PRDM1, DNAJB1, TBC1D23, HAPLN4, NAV2, GLT8D2, ID4, DNAH14, VEGFC, TP53, DNHD1, ANO6, SUSD2, NUP85, ATP11C, BRSK1, APOB, CLIC3, DIABLO, F2RL3, TSHZ2, MUC6, AFF3, CNTNAP3B, FADD, KIF26A, PCDHA4, NTM, TRPS1, C2CD3, CHUK, EPB41L2, FLNA, ZNF121, ADAMTSL3, RP1, GOLGA6L1, ZNF438, SRPX, ATP13A1, STARD9, PPP4R2, ARL13B, SCN2A, PCDH20, USH2A, GABARAPL2, NT5C2, ARFGAP2, NRXN2, TRPM7, BEX3, NIPAL4, ASPHD1, GBP3, ESPN, DLL3, DMTF1, ACP6, NBPF26, KIF4A, ZMIZ1, MEPCE, PHGDH, NKPD1, VPS35L, CCER1, FBXO25, SH3RF1, PRR5, YTHDF1, VWF, ZNF629, LINGO3, AIM2, SCN11A, ABCA9, ZNF433, AXDND1, FRMPD4, GIMAP2, ACTL7B, DNAAF2, ACADS, CBY2, ZNRF4, CNBD2, OR10H1, UNC80, XPC, SALL1, ADAMTS7, NAP1L3, NFE2L3, CCDC178, AMDHD2, SYNPO, KIF21B, OR4D1, NHLRC2, TGIF2LX, ZKSCAN8, TRMT2B, LRFN4, ZNF497, ANKRD1, PLD3, PPIF, PKHD1L1, IL36B, SLC25A23, CARD14, AEBP1, RPGR, PKP1, PASD1, RFPL1, TERF2, CCDC116, OR3A3, NALF1, EGR2, KCTD5, SLC4A3, ST18, CFAP65, ZNF214, NCOA3, FXR2, SPAG16, KRT71, LYPD6, EPHA10, FSIP2, ATXN7L1, ASTE1, H2BC5, SS18, OGFOD1, ADORA1, SYDE1, CC2D1A, PCDHGB4, DRP2, HSPG2, GPS2, NEFH, TLL1, ATP8B2, POLR3B, MAP3K7, PTK7, FAT4, PKP4, ZNF718, KCNN3, FAM47A, GPR63, KCNU1, SMURF2, RABGAP1, RGPD3, RXFP3, ELK3, SLCO4A1, ZNF74, ZNF763, LAMB3, AQP1, WDR86, VGF, PTH2, SLC12A3, AGAP5, ARHGAP29, KRT33A, TECTB, ZNF814, ERO1A, MAU2, PTPRG, OR10A2, ATP13A4, ZBTB40, GNS, SLIT1, FAM120C, DHX33, MUTYH, ABCC2, ZC3H3, NPEPPS, GPR37L1, TPPP3, SMIM14, ADGRA2, RPS6KA1, ZNF292, FOXJ1, COL6A6, POTEG, JMJD1C, ZNF157, RFC3, SAXO4, HOXD11, CARMIL3, WNT4, UQCRC1, ASIC3, CLMB, GOLGA6L10, ARHGAP6, MARK3, MAP3K9, PCDHGA4, IRS1, ITIH5, SELP, DEPDC1, OR4C5, STARD8, AMOT, THOP1, SPAG17, DMXL2, LGALS3BP, TAAR5, HTR2B, FRMPD3, PCDHA11, IFI30, MEGF8, WDR64, NPHP4, CASKIN1, AMER1, MAGEA6, SHROOM4, ARHGEF1, POLR2A, HK2, PLEKHG5, ZNF618, UNC13A, KRT10, ATIC, OFD1, ZSCAN23, ACSS2, MRPL4, GOLGA6L2, RBM14, HS3ST3B1, ANKEF1, ATP2B2, IFT172, RAB38, CYP3A4, FOXA1, MTERF2, PIK3CG, PAPPA, ANGPTL6, C15orf62, NPR3, RTL9, COX8C, NOTCH1, CARNS1, SP140, GTF2I, PABPC3, IDE, MAGEE2, PLEKHF1, OR7A5, NVL, RGPD4, SPEF1, ZBTB46, OR2A42, CACNA1G, DNAAF8, DISP1, CLEC4M, TFF2, TAF1B, BMP2K, ALPK2, SPRED3, KIAA0825, PTGES2, ZDHHC11, PGR, MAP9, NDUFAF6, SVEP1, LCN9, POFUT4, NUTM1, PDE10A, LMBR1L, PCDH15, CORO2B, CNOT1, COL8A2, FBXO34, CENPF, KIN, ANXA5, DCAF4L2, TMX1, MYH8, MAB21L4, MUC12, PKHD1, HOMER2, AFDN, DDHD1, KCNK12, ARID1A, FUT8, KRTAP10-6, OR51B5, MYH11, CACNA2D1, PCDH8, CPS1, CTTNBP2, CRADD, ZNRF3, MPO, PCDHGA8, LCNL1, ATP1A3, MX1, WNK4, ACIN1, TNS1, TNFSF9, PPARGC1B, SLCO2A1, FHDC1, NID2, GIGYF2, RBBP6, CUL4B, ATAD5, CRACR2A, EIF3A, WRAP53, ZMYM3, SLC6A6, FAAP20, CXCR3, GIGYF1, ZNF367, TMPRSS6, TUBD1, SMPD3, BCHE, SMYD5, CBARP, CC2D1B, MYOD1, CASD1, FERMT2, KDR, SLC17A9, FAP, CHD8, GNRH1, CIRBP, SCAMP5, UBN2, RYR2, KMT2B, PABPC1, CCR10, HRH3, CHD9, LRRC1, FOXN1, HS3ST1, CACNA1E, PCNT, CHRNB4, SNTB1, CCBE1, ECE2, OR2T2, EFR3B, GCNA, FANCM, ARPC4, NPB, RASA3, PUM2, SYT6, PIKFYVE, RINL, SRRM3, GCKR, ANKAR, FASTK, MS4A10, UGT8, SETMAR, SIN3A, HBG1, EDC4, PRSS56, DYNC2I2, PRAM1, OR4Q2, CACNA1H, GHDC, EBPL, GGH, PPIL4, MMEL1, COQ8B, ZNF600, PPP1R3F, SLC14A1, MEF2B, GOLGA6D, BDP1, IL17RC, MUC5B, POLR1A, GALNT13, ARHGEF33, HCFC2, WWP2, MTCL1, SPATA31D3, ADAM8, FCRL5, AMOTL1, ADGRG7, GABRR1, ZNF692, HDGFL2, ADGRG4, SERTAD1, HOXB2, NUDT11, FBXL4, PRRG1, USP17L11, KRTAP10-7, WNK3, RNF31, LNX1, ZNF85, CD93, SCD, SPEG, SLF1, OLFML2B, RAVER1, OLA1, GAB3, KRAS, SLC25A26, STAT5B, DGKB, ABCD1, AMER2, RIMBP3, UGT3A1, PCDHGB7, NHS, TRIM24, LHFPL2, LCE2D, C9orf43, H3C13, METTL5, RFX1, MUC3A, UBR4, LOXL1, VCX, KMT2A, TRIP12, KIR2DL3, IER5, TOX4, ZNF517, ZNF416, RAF1, SLC25A27, IPCEF1, ESPL1, MED12, CORO1A, NAA30, VPS25, TRIOBP, LAMA1, ZNF254, ARID1B, OR1D5, PROZ, APCDD1L, PRB2, ACSS3, UNC93A, ADAMTS8, OR2M5, TTN, MARK1, RIOK1, MYL5, SLC25A15, OTOP1, SMURF1, PPM1E, TSC1, BFAR, SMARCD1, ZNF354A, PTEN, KLK3, PAX1, KSR2, FLNB, SPTBN5, TMEM132C, DDX54, ZNF329, ATP8B3, APPL1, HIVEP2, EPB42, LILRB3, CHRNA1, ACE, EXD2, MAP2K5, PUM3, WFIKKN1, NUP214, HNRNPU, NTMT2, KRT40, VWDE, RAB40A, ZNF215, COQ4, PPP4R3C, PARD3B, ANXA4, TLE3, CSMD3, TTC19, AASDH, SCRIB, TMEM237, ASB13, CHL1, KIF5C, CXXC1, ESR1, HCAR2, NKAP, UNC45B, SENP1, ANGPTL4, DIPK1C, EIF4G3, ROR1, MATCAP2, C3, SPTAN1, WASF2, IZUMO3, BACE1, ZNF554, CRYBG3, ZNF589, PODN, ZBTB11, SH3TC1, RBM15B, CCDC141, TREML2, SFSWAP, RASA1, ZFR, GAGE2A, CTNNAL1, ANO2, UBAP1, ELAVL3, EGR1, ELF4, CTNNA2, METTL2B, MUC16, RALY, MAGEC1, TTC24, ZNF182, SIGLEC7, FPGT, CRTC1, FAABTP, THUMPD1, KNDC1, KIF14, LAMA4, GGNBP2, ROPN1B, KIFC3, KRT76, ITIH1, CX3CR1, PRXL2A, TAGAP, PCDHGA2, YTHDF2, AIFM1, PTX3, FBXW4, TSKU, POLE, GNPAT, PRM2, NCAM1, PCDHA3, CDC16, CIMIP1, TBC1D9, ZNF850, RASGRP1, SLC9A8, ZNF382, KRTAP12-1, TUBGCP6, LYST, PLIN4, DPY19L2, ATP2A1, KMT2C, FAM131B, PRMT7, DGKI, SYT15, OTUD1, FRMD7, HCFC1, ATP2B1, STIM1, REP15, SRSF4, SOX11, LRP6, KRTAP9-7, GJA10, ARID4B, CACNA2D3, ATP4A, FANCB, SPATA13, SCN9A, FNDC1, CCDC166, VCF1, MUC4, ITPRID2, PLXND1, HLCS, ANK3, P4HB, SPEF2, PPP1R3A, ZHX2, FNBP4, DOT1L, BEND2, EML3, LRRC70

Column: 10549_2025_7759_MOESM2_ESM.xlsx-stable7-Unnamed_6
Genes (1170): FCGRT, ITIH1, MTCL1, ROS1, NUP85, APOH, MARK3, AQP1, DGKI, CTNNBL1, TNNI2, GABRG2, FADD, ZKSCAN1, NCOR2, PRLHR, AFF3, ZNF433, RAI1, DPY19L2, ITPRIPL1, ZBTB46, PORCN, COL4A4, SCN10A, PCDH20, AXIN1, MUC16, NPB, ZFPM1, ARL13B, BCORL1, BFAR, DYRK3, CHD8, SUSD2, SCN4B, FBXO25, FREM1, PHLDB2, EXTL3, EDARADD, DIDO1, GAB3, TTC19, CCDC141, ELANE, HEATR1, MUC20, TNFSF13B, ITIH5, RARA, TRIP12, HUWE1, PRDM9, ADGRB1, XKR4, ROPN1B, ANXA5, NT5C, RBM15, ABCC12, MADCAM1, GOT1L1, MYH9, ENO2, FBN2, ZNF438, JAG1, MTERF2, OSBPL3, CDC42EP3, ATP1A3, CLPB, OR51B2, RFX1, NOL10, ITGA9, TSC22D2, ATP13A1, SLC35G4, MGAM, CKAP5, SIRPD, HSD3B2, ZNF362, FASN, HEG1, RGPD4, MUC12, ST18, CNOT1, KIF1A, ROR1, CDK9, TP53, NUTM2B, MYH7, PHGDH, SF3A3, CCDC116, SLX4, ATR, CAMSAP1, PROZ, BTBD17, ETNK2, LYPD6, SEPTIN8, ABCA13, FAM50B, SNX7, TOR1AIP1, ZNF676, MYOD1, SCD, GLYATL3, PKM, ZNF382, ASPM, QRICH1, KRTAP4-7, BST1, IQCN, CACNA1I, SEC61A2, F2RL3, ABCA7, BHLHE40, SH3PXD2B, IFT172, ZKSCAN8, KCNU1, YTHDF1, FLNB, EPRS1, ALPK2, DNAH11, RAD54L2, DLX2, HLCS, KIN, MED24, THOP1, FOXA1, MYO16, ACACA, ERN2, GGNBP2, PPIF, ANKAR, OLFML2A, FAM111A, EXD2, FHIP2B, CHST13, SETMAR, CSTF3, C3, ZNF714, ECE2, PPP1R3A, ACE, ANXA4, EZH2, SF3B1, ZNF600, MYH2, MUC5B, KIF14, ZNF516, SUPT20HL1, WASHC3, SLCO2A1, ANAPC1, PRSS56, C2CD3, ARMCX4, PRMT7, KRT33A, FCRL5, KLHL29, FLG, MMP16, EPB41L2, HAPLN4, IER5, SALL1, PRM2, SLC34A3, MYO7B, PPP1R3F, ADAM15, PCDHGA5, ZNF589, SLC26A2, ACOX1, OBSL1, NUP155, RXFP3, SLC7A6, WDR59, ATP10D, PTGES2, GCKR, ZC3HC1, ZNF521, TPPP3, PTK7, TRIOBP, NUDT11, CRADD, SCP2, TECPR1, PEX2, CTCFL, CCDC166, AKAP6, B4GALT5, DNAH17, SNTG2, SLF1, CEP170, SLC26A9, RNASEH2C, CACNA1F, SPATA13, PREX1, ZFP92, MAGEB18, NHS, HS6ST3, HBG1, KRT40, NDUFAF6, TLL1, MC5R, PARD3B, DDX53, AMDHD2, KIF5C, ADORA1, TRPM7, DDHD1, THBS1, DTX1, RNASEL, DNM1L, COX8C, RASSF7, CSH1, XIRP1, MAU2, BCAS1, UROS, HELZ, TNFRSF14, RHBDL3, OR3A3, CX3CR1, C15orf62, ITIH3, LOXL1, SELP, ATP8B2, ZMIZ1, BMP2K, PPP4R2, RNF6, PCIF1, DLEC1, ZNF692, ABCC2, AICDA, KHNYN, GIGYF2, FAM13B, ARPC4, FAT4, CHD2, SPG11, FASTK, DOK1, DOT1L, ANO2, ZNF764, GUCY2C, KMT2B, TDRD9, UBAP1, KRT6C, LRP1B, ADAM8, DPPA5, CTNNAL1, GABRR2, FANCB, ZNF385A, GUCY2F, EIF3M, MGAT5, H2AP, NACAD, MATK, MASP2, PRG4, ULK4, VGF, CHRNB4, ARMCX2, USP51, SMPD3, IL2RG, EXT2, TTN, SANBR, LAMB3, TSHZ2, TBC1D22A, KCNN3, TG, RABGAP1, ENPEP, LY6K, ZNF554, LRP4, WFIKKN1, EIF3A, PCDHA13, ACSS2, TENM4, ATP2B1, KDR, NVL, BSCL2, LCNL1, LYST, ARHGAP29, HNRNPU, CALHM6, PCDHB7, KLB, ASIC3, GRM4, CHRNA1, RINL, ZNRF4, KNL1, TRIM64B, TRMT2B, TBC1D23, NPTX2, NUBP2, ANK2, LNX1, FLNA, ACSS3, STAG3, TRAPPC11, GPRASP1, TAF6, SENP1, FGFRL1, ART5, FPGT, NTMT2, ZNF292, MAGEE2, EFR3B, SYNPO2, RUNX1, SPTBN5, USP13, TBC1D9B, ZNF157, KANK1, KCTD5, ZMYM3, PIK3C3, SCN11A, KCNA6, CNTN6, CYP4V2, IDE, FANCM, NOS3, ODAD1, HMCN1, PLAC1, ARHGEF33, DOCK8, ATP8B3, GJA10, TFF2, HVCN1, TGS1, ANGPTL4, GRIK5, KRT1, PAK1, SLC5A11, SLIT1, PIK3C2B, SHROOM4, LIN7C, SLC25A16, USP6NL, UNC80, PLEKHM1, FAM120C, MAP2K5, TRIM45, PLEKHF1, SP8, RCC1L, SMTN, TBC1D9, PKP2, ELK3, SLC6A12, RHOBTB2, TRPA1, PCDHGA8, UNC45B, TLE3, LRP1, ESR2, NTM, HECTD4, MYO15A, UBR4, CCN5, XYLT1, ATP2B2, IL36B, OTOG, SUPT16H, CIC, TAB3, WNT6, KMT2C, AMOTL1, SRRM5, NOTCH1, DMXL1, GNS, ARHGAP6, SIX4, DLL3, DNM3, SCN2A, HOXB2, PLEC, CPEB2, TMEM132C, ATP2A2, COL6A6, RNF31, SH3TC1, SMARCD1, PTEN, RASA3, PCDHGB4, HOOK1, NLRP12, ADGRG4, SCN3A, SENP7, MN1, PCDHB15, TDRD7, ELAVL3, SMURF2, PDE10A, RTL9, MX1, PIK3CA, CHST8, PCDHGB7, FSIP2, GOLM1, MEPCE, UBE4B, PDZD2, CAD, FAM193B, PPM1G, KMT2E, ZNRF3, UBN2, WWC1, ABCA9, MYH4, PKHD1, S1PR5, NTF3, PSMC4, LILRB3, SLC35E3, C20orf141, FBXO42, WNK3, LRRC71, RAF1, ZNF460, AFDN, PLIN4, TRMT2A, TAGAP, HS3ST4, STX4, TAAR5, KIF26A, PRMT2IP, TMEM237, TMX1, CCDC112, CXXC4, SPEF1, RNF180, ZNF85, DGUOK, INAVA, AGO3, TMEM38A, MAP3K21, TRIP11, EPHA10, DIABLO, USH1G, COL7A1, PIK3R2, COQ4, SMURF1, PPARGC1B, SPEF2, PCDHA6, DCAF4L2, FGF18, ERICH3, DGKB, MYO3A, GCNA, ARHGEF1, PABPC1, COL4A6, CDK11B, PARD6B, SLC68A1, DNAH14, POM121, FOXN1, HCFC1, HS3ST3B1, SLC35F1, WWP2, KRT75, OR10A2, MATN4, RLIM, ADCY8, GLYCTK, ASB16, DLC1, RBM14, KIR3DL1, OLFML2B, SLC36A2, FOXJ1, AQR, ANTXR1, RTN4RL2, SH3RF1, LGALS3BP, ANKRD30B, POGK, OR2T11, PCDHA4, MUTYH, PKP4, FOXK1, IGFL2, PIKFYVE, YTHDF2, CARD14, CRACR2A, NLRC3, BORA, KRTAP10-6, MYH11, ANKEF1, PGR, NFIC, SLC25A26, CFAP65, LGALS12, SIX2, PREX2, PLEKHG1, MYH8, PKP1, FOXP1, C14orf93, POLR1A, CRAMP1, FAH, PLD3, TESPA1, APOB, DYRK1B, ROCK2, GATA3, STX5, TRAT1, MGAM2, NAE1, POLR3B, SLC25A23, SMARCA4, IGFN1, AIM2, MAB21L4, ARID4B, ZNF396, RSU1, TOX4, ZFP91, CHUK, CORO2B, ARHGAP25, PCDHB11, AIFM2, DPYSL3, APBB3, DEPDC1, CCDC178, ZNF528, SYNPO, CHD9, STRC, WNT9B, XRCC5, RASGRP1, ATIC, MYSM1, DMXL2, JMJD1C, ELMO2, SPRED1, SNTB1, FRMPD4, PAX1, MEGF8, STARD8, ZNF850, ASPHD1, ACP6, RFPL1, CLIC3, NLRP7, KCNK2, KIF21B, IFIH1, OR10A6, ZNF718, AP2A1, MGAT4B, GBF1, CATSPER1, MCM3AP, TMPRSS6, PPIL4, LAMA3, CIMIP1, DLG3, CENPF, ZDHHC11, CORO1A, MGA, MAN1A2, ADAMTS20, SRSF2, TMPRSS11F, ZSCAN20, ABHD6, IQCE, OR4D1, DIPK1C, CSNK1D, TBK1, STAC2, SELE, ITGB6, ANKRD13C, ACTR10, ZSWIM8, SHBG, SBSN, CCER1, PTX3, TXNDC2, SOX4, EEF2K, FAM227B, PCDH15, NACC1, ADAMTS7, ZFHX3, NUP205, CACNA1H, SAXO4, ABCD1, LRRC40, NFE2L3, PCDHGA2, NIPBL, LLGL2, CARMIL3, ABCC11, ZNF814, FBXL13, ADAMTS1, OR4D2, CDC16, MYH7B, ABT1, SLC10A2, ZNF630, PRAM1, NHLRC2, EBPL, WDR86, PUM2, CIMAP3, TECTA, IL17RC, ITM2A, GLT8D2, FCAR, CAMSAP3, NEB, TERF2, TFRC, AMOT, TTC24, NPHP4, ZNF74, CXCR3, FAM135A, MDGA2, LRFN2, ARHGEF40, OR4Q2, USP42, ZCCHC8, LRP6, VCX, SCN9A, CACNA2D1, ZNF215, MATCAP2, TSC1, ESR1, ATP2A1, SYT6, MRPL4, KCNK17, RPS6KA1, FERMT2, NUTM1, PCDHA11, ABCA1, ANK1, ALK, TMCC3, KCNK12, LAMA4, CST9L, ANLN, PCDHB4, SLC9A2, LATS2, CSK, HS3ST1, FAABTP, SRSF12, PTPRG, NEFH, RIC3, ENAM, USH2A, NPR3, LHB, STC2, MS4A10, HHIPL2, NBPF10, TUBD1, NRAP, RYR2, NUP214, ELF4, LHFPL2, GAL3ST3, NPEPL1, ZFR, CYB5R4, GSPT2, MYOZ3, DNAJB1, STARD9, ZNF695, BUD13, UQCRC1, POLE, ZNF214, H3C13, MAP9, TMEM82, APPL1, OBSCN, CASD1, EPB41L3, ANGPTL6, OR7A5, CDHR1, FER1L5, MSL3, FAP, HSPG2, CCBE1, ZNF613, SBF2, OR2M5, USF1, NEDD9, XRRA1, XDH, MAGEA6, CD101, MPP4, NEK1, PIWIL4, HS3ST6, AMER2, PFAS, HLTF, DHX33, UGT8, ARFGAP2, TATDN2, CRYBG3, GLUD2, LRRC70, CCR10, NDUFS2, RHBDL1, NID2, SLCO4A1, TRIM24, TGIF2LX, COL6A2, ZSWIM9, GIMAP2, ASTN1, UBR3, SPAG16, UNC93A, DUSP11, TTBK1, CIRBP, APCDD1L, KCNJ5, ZSCAN23, SS18, DCAKD, PLXNA3, TOP2B, MYO10, PPME1, RIBC1, SH3D19, PCDHA3, ZNF354A, WDFY3, ZNF497, KCNH5, NIPAL4, ABCB7, TSPAN15, SLC14A1, PCNT, MARK1, IGSF9, FCGBP, RAVER1, RTN1, CSMD3, FGF3, HAO2, RALY, KLK3, ERO1A, SLC12A3, LGALS9B, IRS4, FER1L6, AMER1, CD93, TEX13C, NPEPPS, PACC1, PJA1, PXDNL, TMEM132B, CHL1, CHST6, ADD1, CCDC68, SOD3, ADGRA2, POFUT4, AGAP5, RAD18, ATXN2L, PDGFRL, KRTAP12-1, AIFM1, KRAS, DGKZ, LAMA2, LCN9, CHRD, RPGRIP1, NUP93, SYDE1, ADH1A, TAF4, SYTL3, NEMP1, HRH3, EXOC6B, GREB1L, ADRA1B, ZNF618, STAT5A, RAPGEFL1, AGAP3, ANO6, SOS1, DOCK11, ATAD5, RASA1, MAX, BDP1, GOLGA6L10, GGH, GNRH1, HNF4G, UGT3A1, METTL5, TBL3, CNTNAP3, HECTD3, HOXD11, SIN3A, RP1, SLC4A2, OR1D5, LAMA1, GRIPAP1, CPNE7, NCK1, NEFL, NBR1, ATP11C, TSPAN13, ADORA2A, NELL2, LRRC23, MTMR6, OTUD1, FGF14, ECPAS, DRC1, GPR179, ZNF121, FRMD7, RAB40A, ATP13A4, HCAR2, PIK3CG, ABI3BP, CARNS1, EPHB3, IPCEF1, CNBD2, FGD5, TNNT3, LCE2D, RIOK1, CRELD2, SHROOM1, CLCNKB, PRXL2A, SPTA1, PLA2G4A, ZDHHC18, MPRIP, SACK1H, CTCF, FOXA2, PCDH12, ARGLU1, CETN2, H3C11, APC2, MTX3, ATXN7L1, MUC4, SMG6, HK2, HDGFL2, NPIPB11, PAPPA2, SYT15, CPLX1, NBPF3, VWA5B1, UBXN7, CTTNBP2, ZNF536, LMBR1L, VWA8, MAPK15, KNDC1, SRPX, MYO5C, GAGE2A, NRXN2, PRRG1, RPGR, CC2D1A, FBXO34, ELL3, WNT4, ESPL1, IDNK, SLC49A3, SLC7A9, PHEX, OLA1, CDH22, STK31, IZUMO3, PCDHGA4, P4HB, TRPM2, AGO1, KIF4A, ZNF287, HOMER2, RTL1, COA6, WDR64, KIFC3, CAP2, RGPD3, TECTB, RFWD3, PCDH9, RPL26, MERTK, ATP4A, SIK3, PTPN23, CTNNA2, CPNE8, GALNT13, SPOCD1, OR2T2, CHRM5, GPR63, SOX18, CES2, SMAD7, PCLO, FAM47A, CLPP, LINGO3, TMEM132D, ZNF677, POGZ, PAXIP1, HELLS, CACNA2D3, PSME2, KBTBD13, ZNF763, KIF17, ZNF565, POTEG, ASB13, AGAP2, ESX1, CHD4, CASP7, KMT2D, CACNA1E, HTR2B, LRRIQ3, AHNAK2, CORIN, SCAF4, DSE, PIGA, SNCAIP, DNHD1, ACTN2, FREM2, DNAAF2, CLDN8, ZNF534, RIMBP3, RADX, KSR2, UBAP1L, RBBP6, MAGEC1, CDK12, VWF, ABCC1, TAX1BP1, PAPPA, RASL10A, WNK4, ATF1, FERMT1, PRB2, PCK2, SLC22A16, NEK6, HOXB3, REP15, ZNF182, LRTM3, ACADS, OR2T33, PADI6, THUMPD1, METTL2B, ANKRD1, BMP3, RASGRP4, ZNF425, SH3TC2, SCAMP5, HIVEP2, PCDHGA12, DMD, SPHK2, EPB42, CXXC1, ZNF329, TDRD5, PRDM1, ABCB11, LRRC1, PDE4D, ARHGAP26

Column: 10549_2025_7759_MOESM4_ESM.xlsx-stable9-Unnamed_11
Genes (317): FAT1, DUSP1, HRAS, VHL, FANCI, DDB1, ETV6, FANCM, MYCL, CDK6, ATR, STAT3, RAD50, MSH6, RAC1, AKT3, CXCR4, FAAP20, CD79B, MSH3, AMER1, NOTCH1, B2M, PRKDC, JUN, H3C3, KRT17, TNFAIP3, WT1, LEF1, NR4A2, XIAP, APEX2, SOX9, FOS, TNFRSF14, LRP2BP, LRP1B, TRRAP, GSK3B, TBX3, ARID1B, ERCC4, SMARCB1, NCOR1, SMAD4, KRT15, XRCC6, PTEN, POLE, HLA-A, IL7R, JAK1, IGF2, APEX1, CD86, MAP2K4, IDH2, TRO, RPA1, XPA, PAK5, CHD4, HOXB13, XPC, ARAF, PIK3C2G, KRT18, CD274, RAD9A, RAB35, CREBBP, RUNX1, ERBB4, RAD23A, KMT2C, EP300, NOTCH2, TGFBR2, RDM1, XRCC5, KDM5A, BRAP, TSC1, FGFR3, RAD51B, NTRK1, MAPK3, CTLA4, INPPL1, SOX17, KMT2B, FANCE, CCNE1, MSH2, REL, NFKBIA, PTGS2, XRCC2, KRAS, MET, PTPN11, IGF1R, PIK3CA, H3C11, INPP4A, ETV1, XPO1, SMARCA4, MEN1, MYOD1, BLM, PIK3CG, XRCC1, MTOR, DNMT3B, FGFR2, RB1, PIM1, NTRK3, YES1, MYC, RET, MMP11, FANCD2, MMP9, EZH1, CDH1, MAP3K13, MDM4, NF2, H3C12, GRIN2A, TSC2, AURKB, KRT16, FGFR1, GEN1, DNMT1, TACSTD2, SETD2, RAD54B, INPP4B, CD276, PALB2, FBXW7, RAD51, BRCA1, ERCC3, KLF4, BCORL1, RAD52, KRT19, BRCA2, H3-5, AR, ARID2, H3C10, H3C1, CDKN1B, PIK3R2, MMP10, TP63, CDK12, STK11, RAF1, CHEK2, RASA1, PDGFRA, XRCC3, PTPRB, CHEK1, CSF3R, CDK4, PARP1, SOCS1, NCOA3, CDKN1A, PARP2, RARA, PIK3CD, HDAC2, PTPRT, NF1, CEBPA, MDM2, FLT3, BRIP1, PAX5, NOTCH3, MED12, ZRSR2, DDR2, AKT2, EPCAM, FOXL1, BAP1, TRAF7, GATA2, CCND2, FANCB, RBL2, ABRAXAS1, TP53BP1, KMT2D, FANCC, CCND1, NTRK2, RAD51D, MKI67, FOXA2, NOTCH4, CTNNB1, FOXO1, FAAP24, ERCC6, ERBB3, DICER1, EZH2, POLD1, TET2, MAPKAP1, SMARCD1, IL6, FGFR4, ZFHX3, ERCC5, H2BC5, RAD23B, EGFR, CDKN2A, PDGFRB, TERT, IGF1, RBBP8, ERCC8, NBN, FLT1, ATM, FOXP1, MAP2K2, XRCC4, CTCF, PARP3, CASP8, MSH4, TET1, CDC73, ARID1A, FANCF, PGR, CENPQ, ABL1, H3C8, RAD21, GATA3, H3-3B, FOXP2, PIK3C3, JAK3, MAPK1, HNF1A, ESR1, ALK, SLC3A2, MYCN, FOXA1, NPM1, RPA2, TP53, MAP2K1, FANCA, TMPRSS2, MAP3K1, SF3B1, TGFBR1, VEGFA, FLT4, BCOR, FOXL2, AURKA, PROKR1, SOX2, CDK8, JAK2, H3-4, ABRAXAS2, IDH1, XAB2, APLF, MLH3, H1-2, NR4A1, BRAF, TCF7, FANCG, PIK3CB, KIT, MSH5, IL9, YAP1, RRAS, KDM6A, CD80, SMAD2, ROS1, FANCL, SMAD3, APC, PAK1, ERBB2, MLH1, ERCC2, TRAF2, ERCC1, RAD54L, AKT1

Column: 10549_2025_7759_MOESM5_ESM.xlsx-stable9-Unnamed_2; 10549_2025_7759_MOESM6_ESM.xlsx-stable10-Supplementary_Table_11_Unique_variants_annotated_as_pathogenic_in_ctDNA_NGS_data
Genes (23): NTRK1, PIK3CA, AKT1, PTEN, SF3B1, CDKN2A, TP53, AR, CTCF, GATA3, HNF1A, MSH6, NOTCH3, CDH1, KRAS, ERBB2, KMT2D, CREBBP, MEN1, RAD54B, BRCA1, ESR1, BRCA2

Column: 10549_2025_7759_MOESM10_ESM.xlsx-stable2-Supplementary_Table_2_List_of_336_genes_in_ctDNA_assay_336_genes_were_generated_for_full-length_exon_capture_baits_with_at_least_99_coverage
Genes (336): CCNE1, KRT18, MAPK1, YES1, JAK3, TSC2, RAD51C, ATRX, TNFRSF14, TBX3, CD274, HNF1A, ARID1A, FOXP1, FGFR2, RB1, TP53BP1, MED12, IGF2, RBL2, FANCI, PARP1, ESR1, EPCAM, FOXO1, VEGFA, PTPRT, CDC42, KRAS, KLF4, PIK3CA, PIK3CB, RAD54B, NCOR1, GEN1, KRT17, XRCC3, CHEK1, BRCA1, DDB1, RAF1, RAD52, FAAP20, XPA, H3C10, NRAS, H3C12, TMPRSS2, PTEN, ZFHX3, H3-4, RAD23B, RASA1, CTCF, GSK3B, H3C3, AR, KDM6A, PIK3C3, YAP1, MAPKAP1, RAD51, MAP3K13, TRRAP, CD80, MSH3, BRCA2, HDAC2, AMER1, KDM5C, XRCC2, XRCC4, LEF1, WT1, KIT, IL10, CXCL8, MMP11, TCF7, KMT2C, MAP3K1, CEBPA, CDK8, DNMT1, IDH2, GATA1, CDK12, PIK3CD, BAP1, FANCA, PTGS2, CDH1, MAP2K1, GATA3, MLH3, ATM, XPC, ATR, RAC1, PDGFRA, PAX5, ERBB2, CXCR4, NOTCH3, B2M, NOTCH1, CHEK2, APEX1, MMP9, INPP4A, SOX9, RAD51B, KRT16, MTOR, CENPQ, CASP8, ERCC5, FOXP3, H3C6, PALB2, H3-5, FLT3, RAD51D, FANCC, SMARCD1, RAB35, H2BC5, GATA2, RRAS2, ERCC8, MAPK3, RAD50, ABL1, FAT1, MMP10, IL6, KMT2A, PIK3CG, RPA3, ARID1B, KMT2D, FANCG, EZH1, EP300, H3C8, FANCL, NR4A2, NBN, MYCL, PIK3R3, FANCF, NOTCH2, PGR, FBXW7, MSH6, IDH1, MSH2, SMAD2, NTRK1, BRAP, NFKBIA, FLT1, ETV1, LRP2BP, FOXL2, VHL, STAT3, FANCE, CENPA, SOX17, NCOA3, RRAS, PTPN11, APC, SOCS1, FGFR1, MEN1, XAB2, ARAF, KDM5A, TP53, MDM4, ARID2, IL7R, SMARCA4, NR4A1, PAK5, AURKA, RDM1, CDK6, POLE, FGFR4, RAD17, CTLA4, ETV6, TET1, H3C2, FANCB, XRCC6, FAAP24, ZRSR2, EZH2, CD79A, SMARCB1, SETD2, MKI67, AKT1, CTNNB1, FANCD2, TGFBR1, ERCC2, HLA-A, NTRK3, XIAP, ERCC1, MYOD1, MYC, BCOR, CDK4, CREBBP, RPA2, SF3B1, NPM1, MDM2, RET, CDK7, MET, TP63, TSC1, ERCC4, DUSP1, ROS1, NF2, BCORL1, PIK3C2G, RPA1, XRCC1, KMT2B, CD86, LRP1B, CCND2, IGF1, RARA, H3C4, CHD4, FGFR3, AKT2, DNMT3B, H3C7, XPO1, INPPL1, CSF3R, BRIP1, JAK1, FOXL1, DICER1, GRIN2A, CDKN2A, TET2, RUNX1, H1-2, TRAF2, XRCC5, AKT3, KRT19, PARP3, ERBB3, INPP4B, TGFBR2, ERBB4, RAD21, ALK, STK11, FANCM, CCND1, PAK1, MSH4, DDR2, H3-3B, PRKDC, CDKN1A, ERCC3, CDC73, SOX2, PIM1, HOXB13, TRAF7, APEX2, CD79B, NTRK2, BRAF, MYCN, FOXA2, H3C11, RAD9A, FOS, JAK2, PIK3R2, FOXP2, CD276, HRAS, SMAD4, NOTCH4, IL9, IGF1R, RAD23A, MSH5, ABRAXAS1, JUN, NF1, SMAD3, POLD1, FOXA1, H3C1, FLT4, APLF, MAP2K2, PDGFRB, RAD54L, PARP2, MAP2K4, MLH1, ERCC6, MMP12, ABRAXAS2, BLM, CDKN1B, TNFAIP3, AURKB, KRT15, EGFR, TERT, PTPRB, REL, PTPN6, RBBP8
